Gene lists read by software from the paper's tables and supplementary files (Rummagene). Names were converted to human gene symbols, whatever the organism studied; row order is not kept.

Genes (5): COL4A2, MYO7A, PRSS16, SLC9D1, TUBGCP3
Column: 40104_2025_1237_MOESM1_ESM.xlsx-Table_S5-Unnamed_7

Genes (8): GPX5, PGBD1, PRSS16, ZKSCAN8, ZSCAN12, ZSCAN16, ZSCAN31, ZSCAN9
Column: 40104_2025_1237_MOESM1_ESM.xlsx-Table_S11-Unnamed_1

Genes (27): ACO1, APRT, ATE1, ATG16L2, BDNF, BTN2A2, CER1, CHST12, DVL2, FLOT1, GPX6, KCNJ16, KLHL11, KNTC1, KRT28, MORC3, NCKAP5L, NFIL3, PGBD1, RCOR2, RNF39, RNF41, SIAE, TRIM40, TSPAN31, ZSCAN16, ZSCAN9
Column: 40104_2025_1237_MOESM1_ESM.xlsx-Table_S12-Unnamed_1

Paper: PMC12278574
